Gene lists read by software from the paper's tables and supplementary files (Rummagene). Names were converted to human gene symbols, whatever the organism studied; row order is not kept.

Genes (8): IL6, YTHDF3, YTHDF2, METTL3, GAPDH, YTHDF1, FTO, METTL14
Column: main.nxml-Table_1-Target

Genes (6): FTO, METTL3, YTHDF3, METTL14, YTHDF2, YTHDF1
Column: main.nxml-Table_2-Primary_Antibody

Paper: PMC11617446
